Paper: PMC11918510
Gene lists read by software from the paper's tables and supplementary files (Rummagene). Names were converted to human gene symbols, whatever the organism studied; row order is not kept.

Column: DA2024-4914777.nxml-Table_3-Mutation
Genes (8): MT-ATP6, MT-CO1, OCA2, MT-CO3, MT-ND4, MT-ND1, MT-ND2, MT-CYB

Column: DA2024-4914777.nxml-Table_5-Gene
Genes (8): MT-ND3, MT-CO3, MT-ND1, MT-ND4, MT-ND2, MT-CO2, MT-ATP6, MT-ND5

Column: 4914777.f1.pdf-0-Gene
Genes (9): MT-ATP8, MT-ND5, MT-ND2, MT-CO1, MT-ND6, MT-ND4, MT-ND3, MT-CYB, MT-CO3

Column: 4914777.f1.pdf-1-Gene
Genes (9): MT-ND6, MT-ND2, MT-ATP6, MT-CO3, MT-ND3, MT-CYB, MT-ND4, MT-ND1, MT-ND5

Column: 4914777.f1.pdf-2-Gene
Genes (6): MT-CO3, MT-ND4, MT-CYB, MT-ATP8, MT-ND2, MT-ND5

Column: 4914777.f1.pdf-3-Gene
Genes (12): MT-ATP6, MT-ND1, MT-ND2, MT-CO2, MT-ND6, MT-ND3, MT-CO1, MT-ND5, MT-CO3, MT-CYB, MT-ND4L, MT-ND4

Column: 4914777.f1.pdf-4-Gene
Genes (12): MT-CO2, MT-ND5, MT-CO1, MT-CO3, MT-CYB, MT-ND4, MT-ATP6, MT-ATP8, MT-ND3, MT-ND2, MT-ND1, MT-ND6

Column: 4914777.f1.pdf-5-Gene
Genes (8): MT-ATP6, MT-ND4, MT-ND5, MT-ND1, MT-CO3, MT-ATP8, MT-CYB, MT-ND2
